Paper: PMC6482513
Gene lists read by software from the paper's tables and supplementary files (Rummagene). Names were converted to human gene symbols, whatever the organism studied; row order is not kept.

Column: 13046_2019_1156_MOESM4_ESM.docx-0-MCC
Caption: mediator of ACE2 and the inhibition of breast cancer angiogenesis (Fig. 5c, Additional file **4**)  Table S3. Hub gene selection. (DOCX 19 kb)
Genes (10): VEGFA, PIK3CA, ALB, EGF, IGF1, ERBB2, KDR, FLT1, EGFR, TP53

Column: 13046_2019_1156_MOESM4_ESM.docx-0-DMNC
Caption: mediator of ACE2 and the inhibition of breast cancer angiogenesis (Fig. 5c, Additional file **4**)  Table S3. Hub gene selection. (DOCX 19 kb)
Genes (10): CDH5, VEGFB, ERBB3, HGF, IGF1, ERBB2, VEGFD, VEGFC, PGF, GRB2

Column: 13046_2019_1156_MOESM4_ESM.docx-0-MNC; 13046_2019_1156_MOESM4_ESM.docx-0-Deg; 13046_2019_1156_MOESM4_ESM.docx-0-EPC; 13046_2019_1156_MOESM4_ESM.docx-0-Clo; 13046_2019_1156_MOESM4_ESM.docx-0-Rad; and 2 more
Caption: mediator of ACE2 and the inhibition of breast cancer angiogenesis (Fig. 5c, Additional file **4**)  Table S3. Hub gene selection. (DOCX 19 kb)
Genes (10): VEGFA, ALB, INS, HIF1A, TP53, FLT1, KDR, EGF, PIK3CA, EGFR

Column: 13046_2019_1156_MOESM4_ESM.docx-0-BN
Caption: mediator of ACE2 and the inhibition of breast cancer angiogenesis (Fig. 5c, Additional file **4**)  Table S3. Hub gene selection. (DOCX 19 kb)
Genes (10): SRC, VEGFA, ALB, EGF, TP53, ERBB2, INS, HIF1A, FLT1, HIF3A

Column: 13046_2019_1156_MOESM4_ESM.docx-0-EC
Caption: mediator of ACE2 and the inhibition of breast cancer angiogenesis (Fig. 5c, Additional file **4**)  Table S3. Hub gene selection. (DOCX 19 kb)
Genes (10): INS, TP53, VEGFA, ERBB2, FLT1, SRC, PIK3CA, HIF1A, EGF, ALB

Column: 13046_2019_1156_MOESM4_ESM.docx-0-Clustering_Coefficient
Caption: mediator of ACE2 and the inhibition of breast cancer angiogenesis (Fig. 5c, Additional file **4**)  Table S3. Hub gene selection. (DOCX 19 kb)
Genes (10): ERBB3, IRF3, HIF1AN, FGF18, GRB2, ELOC, CDH5, SEMA3A, ELOB, VEGFB
